Gene lists read by software from the paper's tables and supplementary files (Rummagene). Names were converted to human gene symbols, whatever the organism studied; row order is not kept.

Genes (11): EHBP1 EGFR ATIC CPA4 QPRT SARDH C6orf62 CYFIP2 GRK3 YIF1A SUZ12
Column: Data_Sheet_1.docx-0-Genes
Caption: CA, USA. ACTB (β-actin) served as an endogenous control. Primer sets are listed in **Supplementary Table 1**  Click here for additional data file

Genes (269): ENDOD1 EHBP1 ARID4B ENAH SLC3A2 MT1E LMO7 FXYD3 TGFB2 GGT1 RNF130 ADAM17 TMEM255B ATIC TXN HRG KCNC4 DEK TUB OAZ3 FUCA1 MTO1 CXCL3 MARCHF7 RPLP0 COQ8A VCPIP1 S100A9 BMP7 TNFAIP6 DDX49 LGALS1 AP5B1 CNGB1 AGPAT3 MAP2K6 IL1B KCNIP1 PTHLH SLC11A2 SRP72 NPEPL1 NCLN MMUT PNISR LETMD1 ASXL1 ELFN2 ZMAT5 ETFDH PRAMEF1 CDADC1 PCMTD2 PDGFC TTC12 TTC38 PPP1R14C IL6ST MECOM HSD17B8 HAGH GABARAPL1 HSD17B1 LHX1 DNASE2B CLDN9 PCDHB6 JUNB NEK1 ALDH1A1 CRAT PPP1R12A TMEM132B DPP4 GORASP2 RPL15 S100A8 ZBTB7B EPHB3 SYPL1 CDH3 PBX2 PRKG2 PLXND1 NCAPG2 SARDH MAP3K1 HNRNPA1 PCDHGA10 RAD1 NUP98 CLIC3 CCL5 SHOX2 RDH13 RPS28 APOBEC3B MMP14 POLM FADD PEA15 ATXN10 OPLAH GH1 TCP1 AAMP SEMA7A LRBA KRT17 UBE2Q2 TCF7L1 TMEM87A CXCL8 CCDC9 QPRT UGGT2 DUSP6 TROAP TMEM63A HSD17B7 CXCL1 CDH2 RSU1 ATF3 NOTCH3 OPA1 RAB14 ATAD2 NRP1 TSPAN5 CPNE6 FN1 DCUN1D4 PPARD COX20 DNAJB6 SUZ12 EZH2 TULP4 MED13L SERP1 TCF12 GRIN3B ASB12 SLC1A5 PTPN18 IDH3G ERLIN2 EML4 RRBP1 BST2 MRPS34 STRAP NOC3L PFN1 NEUROD6 IRX2 DOCK9 TMT1A RNASE4 KCTD12 TRAFD1 AMDHD2 ERBB3 TSG101 ERC1 DGCR2 PRKCA PITX1 TBXA2R COL5A1 ARID3A CHD3 EHF FBXO21 GNPTG MAP2K1 MAP4K4 SSRP1 GRK3 EGFR FGFR2 DCTN2 TOPORS LRRFIP1 MMP11 MYO7A BIRC7 GRN HLA-G LIMCH1 RRM2 STAT3 BIRC5 RBBP7 BANP CORO1C CDA NOL12 HMGB2 NIM1K NEK3 ESR2 PFDN6 SFN RAB15 SNRPE PTBP2 IFI27 PCM1 MMP16 CAPN1 MEGF6 CYFIP2 TGM2 YIF1A TRPM3 SLC16A1 WNT6 MAP4K3 PRMT1 MRPL18 MRPL35 NCOA2 CDAN1 IFNA10 MYO9B TOX3 LIPG ZCCHC7 MPRIP NF1 CALR C6orf62 NOSIP CRCP CBX7 AVL9 RIGI PRDX1 SLC27A3 LMTK3 BSPRY CHMP2A CCNP ICAM1 ZNF45 SDHA BTBD3 PLPP5 CPA4 GPC3 MYO1B ESYT1 MIIP ARL4A CATSPERG NXN NUDT1 EEIG2 ADM2 EZH1 ARFGEF1 BEX3 JUN SNCA IGFL2 CLCC1 MCM7
Column: Data_Sheet_1.docx-2-Gene_IDs
Caption: CA, USA. ACTB (β-actin) served as an endogenous control. Primer sets are listed in **Supplementary Table 1**  Click here for additional data file

Genes (270): CDH2 NUP98 MMUT SHOX2 S100A9 CCNP PTBP2 ZNF45 BIRC7 JUN MIIP ERLIN2 KCNC4 DDX49 CAPN1 EEIG2 ATIC HRG POLM IFI27 CXCL8 YIF1A ICAM1 TTC12 PFN1 ELFN2 PCDHGA10 EGFR CATSPERG AP5B1 KCNIP1 LIPG TUB PTHLH SUZ12 SLC16A1 PCM1 LHX1 MAP2K6 MMP11 HLA-G ADM2 CHMP2A CPA4 CYFIP2 PFDN6 PRKG2 TGM2 HNRNPA1 SDHA ZMAT5 HSD17B7 CLIC3 PCMTD2 PRAMEF1 CCDC9 RIGI NCOA2 PLPP5 RBBP7 FN1 RRBP1 RSU1 PPP1R12A PRMT1 PBX2 EHBP1 NOC3L PCDHB6 TMEM132B DPP4 CORO1C ESR2 IL6ST CBX7 ASXL1 JUNB TSG101 ENAH NEK1 ENDOD1 ESYT1 IL1B MYO9B QPRT CPNE6 RAB15 GRN TOPORS SERP1 TNFAIP6 PPARD CDADC1 TCF12 LRRFIP1 RNASE4 TCF7L1 NOTCH3 MMP16 MRPS34 FUCA1 MCM7 SRP72 TCP1 SLC3A2 MED13L GRK3 AMDHD2 ERBIN NEK3 DEK GORASP2 DCUN1D4 MRPL35 CRAT DCTN2 MAP4K3 AAMP ARFGEF1 BST2 ERC1 NOSIP EHF MEGF6 DOCK9 RRM2 CRCP FBXO21 TMEM255B ATXN10 PPP1R14C EPHB3 IRX2 GABARAPL1 IDH3G STRAP KRT17 TSPAN5 RPLP0 BTBD3 MAP4K4 ATAD2 FGFR2 HSD17B8 STAT3 MARCHF7 MRPL18 PLXND1 HAGH CXCL3 CDAN1 TGFB2 NPEPL1 TXN BSPRY PDGFC DNASE2B CALR HMGB2 SEMA7A TTC38 PNISR RPS28 GNPTG EZH2 SNRPE ETFDH ADAM17 RDH13 LGALS1 LMO7 OPA1 PITX1 LRBA DNAJB6 COX20 DGCR2 NEUROD6 DUSP6 SNCA BMP7 BANP CDA PRKCA MT1E AVL9 ERBB3 LETMD1 ALDH1A1 CHD3 GPC3 COQ8A TMEM87A GRIN3B ZCCHC7 VCPIP1 BIRC5 IGFL2 TULP4 MTO1 ARID4B SLC1A5 TMT1A NUDT1 C6orf62 SARDH ARID3A WNT6 IFNA10 EML4 TBXA2R CXCL1 SLC27A3 COL5A1 ZBTB7B MECOM EZH1 RPL15 UGGT2 ATF3 NOL12 MMP14 S100A8 NF1 TMEM63A RAB14 TRPM3 CCL5 SYPL1 UBE2Q2 KCTD12 TOX3 RNF130 MPRIP GGT1 CLDN9 FXYD3 PTPN18 ARL4A SFN HSD17B1 NXN LMTK3 GH1 APOBEC3B LIMCH1 NCLN CNGB1 OAZ3 AGPAT3 OPLAH CLCC1 MAP3K1 PEA15 MAP2K1 ASB12 TROAP NRP1 MYO1B NCAPG2 SSRP1 NIM1K SLC11A2 PRDX1 RAD1 TRAFD1 FADD BEX3 MYO7A CDH3
Column: Data_Sheet_1.docx-3-Genes
Caption: CA, USA. ACTB (β-actin) served as an endogenous control. Primer sets are listed in **Supplementary Table 1**  Click here for additional data file

Genes (5): ADM2 AAMP ADAM17 AGPAT3 GRK3
Column: Data_Sheet_1.docx-4-Gene_Name
Caption: CA, USA. ACTB (β-actin) served as an endogenous control. Primer sets are listed in **Supplementary Table 1**  Click here for additional data file

Genes (68): MPRIP PNISR ESR2 ATIC TOX3 EGFR ZCCHC7 CORO1C ARFGEF1 ARID4B CPA4 RSU1 TBXA2R PTPN18 PCMTD2 EHBP1 FADD TRAFD1 MECOM DPP4 LGALS1 ERC1 SARDH FN1 QPRT GRK3 NCLN LIMCH1 CHD3 STRAP C6orf62 MAP2K1 CATSPERG TNFAIP6 TCF7L1 PITX1 RAD1 SSRP1 ZBTB7B EHF CYFIP2 PTBP2 SHOX2 CALR RRBP1 CBX7 DNASE2B COL5A1 GPC3 BIRC5 CDA FXYD3 ERBB3 NOTCH3 MARCHF7 MMP16 ENDOD1 YIF1A HSD17B1 VCPIP1 SUZ12 NOL12 PLPP5 NCAPG2 ESYT1 FUCA1 SLC16A1 MMP14
Column: fonc-09-00856.nxml--Gene_IDs
Caption: value. All 12 genes were significant in the univariate model (all P < 0.05, **Table 4**)  Cox hazard ratio analysis of 12-gene signature and OS in FUSCC cohortADRBK2ATICCYFIP2C6orf62CPA4EHBP1EGFRMARCH7SARDHSUZ12QPRTYIF1A

Genes (12): EHBP1 CPA4 QPRT MARCHF7 EGFR SARDH CYFIP2 SUZ12 GRK3 YIF1A ATIC C6orf62
Column: fonc-09-00856.nxml--Official_gene_symbol; fonc-09-00856.nxml--Gene_name

Paper: PMC6743371
